Gene lists read by software from the paper's tables and supplementary files (Rummagene). Names were converted to human gene symbols, whatever the organism studied; row order is not kept.

Genes (25): PAM, SAA4, FCGR2A, FURIN, CA1, SERPINA7, CCL3, AREG, CNDP1, MSLN, TIMP1, GZMA, GPNMB, PRSS2, IGFBP3, LIF, MBL2, CAPG, CTSS, PCOLCE, ENG, MSR1, TNC, CPA1, EGFR
Column: v1.xml-Table_1-Urine_Protein

Genes (24): CST3, SMPD1, CXCL11, C4A, CCL2, CTSC, ICOSLG, EPHA2, TNFRSF11B, CXCL16, JAM2, CCL13, EFEMP1, ST6GAL1, TLR3, MB, FABP4, LILRB1, ERBB2, C3, OSMR, TNFSF12, CCL16, CCL8
Column: v1.xml-Table_1-Active_iSLE_1

Genes (8): ICAM2, FASLG, SELE, TNFSF13B, FABP4, CXCL16, TCN1, IL1R2
Column: v1.xml-Table_2-Urine_Protein

Paper: PMC13682863
